Paper: PMC11564809 (part 1 of 3)
Source: Rummagene, which extracts columns of genes from supplementary tables. Genes are given as human symbols even where the study used another organism, and not in the table's order.

Column: 41467_2024_54000_MOESM5_ESM.xlsx-DHX36_targets_in_structure_data-Unnamed_2
Genes (1653): RACK1 PPP3R1 TM2D3 RAMAC RHEB ELOA ZNF850 PERP ZNF136 RAB21 SIGMAR1 MTCH1 COX11 POP7 H6PD APMAP ILF3 YY1 TOMM5 SHCBP1 MIS12 BUB3 BCL2L12 KCTD3 DCAF8 SERINC1 HNRNPM SMC5 SRSF6 NKX2-5 SH3GLB2 BASP1 CENPK EXO1 FBXO5 TOP6BL PRMT1 TMBIM6 RRM2 UBQLN1 BPNT2 SLC26A2 ZDHHC16 VAPB GMNN TIMM10B ZNF711 HNRNPAB DDX23 SAR1A FDPS BTBD6 RBM10 PDXK CCDC28A RFC3 RPL5 TRIAP1 MORF4L1 SEM1 EIF3F EIF4EBP1 NUBP2 EMC8 TSR3 SHMT2 CKS2 NRARP SMIM7 TOMM6 USP22 NASP YWHAQ PPCS PAGR1 SMARCA5 MATR3 UHRF1 GJC1 BRI3BP SUPT16H RNF220 NAXE NABP2 JAKMIP2 CCT6A UBL4A CD164 PYCR1 ZNF445 TOMM20 RBBP7 USP27X VPS26A RPRD1A GLO1 EEF2 ASCC2 POMP MACROH2A2 AEN NPTX1 ATF5 UBB CYB5B EIF3J HSPA9 E2F4 ACVR2B SMCO4 AHCYL1 NFATC3 HDAC3 SRD5A3 SMIM15 EIF3G COX14 MRTO4 HOOK3 ATG14 COX5A MESD LMO4 SDE2 WDR82 KIAA1328 ZNF875 SERP1 BIRC5 ECHDC1 MRPL55 SMC1A B4GALT2 ETF1 RAN MGA MEN1 MIMS1 UBQLN4 ANKRD54 TIGAR EIF2AK2 DBI EIF2S3 MRPL51 C22orf39 BTBD1 IQCB1 TRIM8 PITHD1 ZC3H8 BLMH FXR1 GTPBP1 MTFMT MAT2B RPL38 DNTTIP2 PKM NUDT19 TPX2 RTF2 UGP2 MRPL46 NEK2 RALA METRN ZKSCAN1 RPS24 SCAMP1 GATAD1 EIF1AD NCAPG HRK LRP1 NPEPPS BTBD2 LANCL1 NT5DC2 CBX6 TWF2 PSMB6 AFTPH CSNK1E TMPO BCL7A MAP2K6 AIP ENAH CDKN2A CNBP SLC35E1 TMUB1 CERS2 E2F1 HSBP1 NUMBL PISD RGMA MRPL15 TRIM56 RNPS1 TNPO2 WWC1 CYREN PAF1 CDC25A FEN1 UCHL1 RABEPK PSMD14 XRCC3 TSPAN3 GTPBP4 DCTD SRP68 UBE2Q1 BLOC1S5 FAM204A SLIT2 SNAPIN MAP2K7 MRPL22 PPP4C HNRNPA2B1 KATNB1 MAT2A EXOSC4 RAB35 RPL35 S100A13 TIMMDC1 SLC38A1 DCP2 POFUT1 TRIM65 PSMD8 MAD2L1 BRK1 BOD1 SRSF8 VCP AKAP1 HDDC2 L2HGDH PURB CDKN1B COA6 TBC1D13 BCAS2 JADE1 SIX4 GTF3C6 AGAP3 MDH2 RAP2C DAP ANP32E RRP9 RAB11A RAD54L2 NCAPG2 RRAGC PYCR2 RPIA MTHFD2 DAPK3 PEA15 POLR2D GOLGA3 HAUS3 FAM177A1 SNRPB GART NOP56 KHDC4 PIK3C2A BLZF1 BKGD TMEM214 MRPS21 WDR4 DDX50 MRPL14 GSR JPT2 H1-0 NDUFAF2 CACYBP RAD1 AMZ2 SSH1 PPP1R21 DYRK3 DHX15 RBM38 WIPI2 PAG1 HDGF BEX3 RAB18 MARS1 YDJC PRELID2 MCM2 NCBP2 UBE2J2 SP1 DYNLL1 CDC123 HNRNPA1 SMS TCF3 SAMD4B VDAC2 TMEM109 H2AZ1 EMC4 SRSF11 RAB1A CSNK1D POLR1D UCHL5 YTHDF2 PTTG1IP CBY1 ZNF24 PSMG4 MAZ SGSM3 PLCG1 PPA1 SELENOF TFDP1 TCFL5 PFDN2 SLCO5A1 DNM2 RNF115 YARS1 PAWR UQCRQ UQCRFS1 SMIM12 KLHL27 USP5 TTLL12 PPIF HDAC2 FARSA TRMT2A MAPK1IP1L POLG CSK RGS16 SHROOM1 CTXN1 GLA ATF3 JAGN1 TTF1 ATPAF1 AFAP1L1 ZNF282 FBXL14 PFAS CCNG1 GPR157 EIF4B TMED2 PDCD2L ZFAND3 TSC22D1 DTX3L TIMM44 PIN1 CCT7 KIFBP HDGFL3 YME1L1 RNF170 UBE2V2 VKORC1L1 COX6A1 SERBP1 CRKL NAT9 CCNI UTP23 DVL1 TSPAN17 GRHPR ARLN EEF1A1 TRIP13 PURA NIPSNAP2 ZNF773 DFFB EXOSC8 UBALD2 EDC4 PNMA1 MANBAL TAF7 ARF6 ARV1 SNF8 SLC7A1 NHLRC2 ING5 NDUFB7 ZNF558 CNOT6 CSNK1G2 CAMLG CDV3 SEPTIN7 SOX4 ARID3A NR2F1 PCBP2 HSPA4 BAX SNRPD2 OGA HOXB9 CTNNA1 DCAF7 NME1-NME2 SNW1 RBM3 LSM14B KIF18B KCTD10 HDIP1 STX16 CIB1 TMEM263 SP9 PABIR2 SDHAF2 CLN6 ZNF551 NUB1 PGP TSLIG2 PITPNB IARS1 MCM8 RECQL4 ZNF503 WLS IDI1 PNMA2 TRIP11 LRRC47 SRPK1 CORO1C CMC2 SERINC3 EGLN2 KCNJ14 PTPN3 MRPS26 MXD4 AMD1 EWSR1 BSG XPO1 GFPT1 PIM3 JUND NUDT3 RBX1 CCT8 CHCHD2 NONO NME6 CBX1 BLTP3A ADSL CCT3 MTPN DDIT4 RIC8A PTPA EIF4G1 RTF1 UQCC3 AZIN1 RAD51AP1 SFXN4 CHTOP TMA7 HNRNPH3 RWDD2A ZNF550 ERH IFNAR2 TIPRL TLE5 PM20D2 TMEM123 PHF23 RNF167 TAF1D LTO1 TMOD3 RMI2 ADPGK SFPQ FEM1A IRF2BP2 ZNF891 HNRNPH2 DNAJC7 DGUOK SLC25A36 GTPBP2 TAF8 RBSN HAX1 SLC48A1 PPP1CA C1orf35 ZBTB37 TOR3A OCIAD1 TRIR ATF4 FASN TBCC NXPE3 GNB1 HOXD13 HILPDA SRRM2 SLC67A2 MFN2 GATD1 MAP7D1 TMEM177 RBM7 SMARCD2 PSME3 HOXA10 PPM1K GDI1 S100PBP SPINT2 C14orf132 GPBP1L1 TAF11 ACTR6 METTL6 SH2B1 HMGB3 CFL2 KRI1 BMP7 FAM20B TRIM11 SCARB2 NOL7 XPO7 INO80E RBM12 DDHD2 PEX26 NUP50 DFFA SLC3A2 MED26 MYH9 NOSIP DNAJB1 ALKBH4 MTHFD1 ZSCAN29 CMAS TNPO1 CCDC137 SEC22C FAM120A TLCD5 NDUFS6 CADM1 TCERG1 LAMTOR4 U2AF2 ZNF428 ANP32B CSDE1 SMAD5 ATP6V0E1 ZNF8 UGDH GINS1 RETREG3 DLD SAMD5 GSK3A EAF1 PDP2 NUDT21 TGIF2 PHGDH EDC3 ARIH1 MTF1 SLC35F5 KXD1 SLC35A4 INTS10 VPS4A EIF3A RTN4 CEP250 MID1IP1 SOD2 CCNA2 TNFAIP8 EIF3B SRP9 UBP1 TOPBP1 PMVK KBTBD6 RNF14 ADAM17 SUPT5H DBNDD2 KCTD12 ERI3 FBXO45 SSNA1 TARS1 STARD7 JTB WAC TES VTI1B ATP5PF HYPK CREB1 ARPP19 DDX17 DCAF16 UBE2D3 PKN3 PGAM5 RRP1B LCOR MYO6 JUN SNRNP27 PPM1B CSNK2A1 NSD2 TBL1X RILPL1 GRB2 DNAJA1 PRKAR2A LRRC59 RPL35A PITX1 AK2 DGKE UBAP2L CALM1 STAG2 TMED9 OTUD5 RPP14 CLINT1 GTF2H3 RPS2 UFC1 TRIM28 ENO1 PPP1R14B PAFAH1B1 UBE2I PPP1CC NUCLEOLIN CD55 TARDBP CRCP WDR6 GPN3 SET GNAI2 KIAA1191 MOB1A ATP5MC3 SDHAF1 SLC1A5 P4HB NFIA PJA1 CDC7 CYSTM1 H2AC11 POU3F3 SNRPD3 SNRNP70 CDK12 NAA20 RAB40B ZFP36L2 THRAP3 MT-ND1 DNPH1 WDR45B HSP90B1 ARL8A GABARAPL2 CANX PPP2CB RRAGA ADCY6 CHEK2 KPNB1 DDI2 SLC25A3 CBX5 TTC19 RNF150 PMAIP1 HINFP ST20-MTHFS ZNF543 IMP4 SPR ENOPH1 PARL IREB2 SPAG9 USP14 PRPF19 ALDH1B1 FEZ2 NMT1 NUDC PARP1 SAFB ZNF639 SEC61G CHD4 SMC4 GALNT11 NSMF ZNF76 SAMD8 MLEC SOCS4 ZNF146 UNC119B RPP25L INSIG1 TMED10 RSRC2 ERLIN2 RBBP4 KIF5B TAF13 C19orf47 RIOK1 PAPOLA TOR1A CIAO1 TMEM203 CHMP4B ABL2 RNF126 UBTF RPA2 EIF3I SCML1 ARL3 RPL36 TOMM70 SNRPA DERPC CANT1 B4GAT1 MED29 MDFIC ARPC5 PTP4A2 UBE2K PTGES3 TPI1 GATAD2A BLOC1S2 PABPC4 AGO4 GDNF MARCKS MTG2 HSPD1 MRPS34 SRSF10 SLC39A1 GABPB2 TEAD4 GDE1 TAX1BP1 COPB2 DPF2 PHB2 CAP1 SNIP1 FOXO3 PUM1 FUBP3 CCDC47 SF1 SREBF2 ATP6V1F BRCC3 YKT6 NME3 RPL13 BAG1 RNF130 ANKRD28 AHSA1 MARCKSL1 AUTS2 ARK2N NDUFA8 BCCIP UBE2S IFNAR1 CAB39 ZNF566 PPP4R3A KDELR2 COPS6 IER5 TELO2 FAM199X GRK2 DLAT SPRING1 BCDIN3D ADAMTS1 LZIC HARS1 EED SAV1 MIDN RMND5A TUBA1B EMC1 GTSE1 USP1 CDK4 PRKRIP1 GTF2IRD1 ZNF829 VBP1 POMGNT1 ZNF576 PSMD12 STT3A SFXN1 FAAP24 CLPTM1L CYB5R4 ASNSD1 PVR CNKSR3 SPCS2 TBCB CPSF7 DDA1 NCKAP1 PTP4A1 ERF ANAPC16 RPF1 MEPCE TSLIG3A ITPRIPL2 CELF1 BAZ1A NUP62 NIBAN2 GAS2L3 POLD2 PA2G4 LARP1 KCTD5 FIS1 LAMTOR1 PSMC5 FOXM1 ITGB1BP1 RPL23A HMGB2 ZC3H10 DESI2 POLR3D HINT3 RPS29 FDXR SENP2 KLC1 TRIOBP PTMA SUPT4H1 ZNF749 PTRH2 EIF4H RPS11 TRA2A LUC7L2 CMPK1 ARF1 WDR26 COPS2 WDR55 PTPN11 NUP43 DCTPP1 SVBP ATXN7L3 CDCA8 VCAN HNRNPDL MRPL12 ATAD3A BRIX1 CLTB PSMD3 DEK SF3A1 VAV1 FOXC1 MAP2K1 PGRMC2 UCK1 ATP1A1 RPS8 ZNF561 FLVCR1 PCSK6 NFATC2IP TRA2B FKBP4 SSU72 DDX47 GTF2A2 RBM18 SLU7 PELP1 CHAF1A NDFIP2 DNAJA2 ZRANB2 LUC7L3 THUMPD3 S100A11 TM9SF3 ENO2 CENPX NTMT1 CMTM4 OTUD7B CALM3 SKP1 MEGF9 KIF22 SEC61A1 OSBPL2 TSR1 RPE SH3GLB1 DR1 CDC42SE2 ANKRD40 PNKD LNPEP NME1 PYURF DNAJC9 LDHB UXT TOP2A SNU13 GTPBP10 RLIM MRPS7 DPM2 RAB5IF MRPL38 CCT4 MCRIP2 AAGAB IFT27 BRD4 NELFB RSL24D1 YRDC EZR SAE1 GET3 EXOSC2 RANGAP1 ARPC2 CDK9 HEG1 TPTEP2-CSNK1E LMNB1 PRPF40A SOWAHC MRPS2 MTA2 SYMPK CACUL1 PRRC2B C1QBP LAMTOR5 IL6ST RNF166 FLOT2 FOXD1 RPL13A POLR3K PPIL1 MTFR1L SFT2D2 SNRPB2 SMURF2 CSTB PINK1 DHX33 MAP4 POM121 SSRP1 PPAN CNOT9 DDX3X BNIP2 MRPL27 NUCKS1 H2AZ2 PICALM RPL27 TGFBR1 IRS2 MCL1 MAGEF1 RANBP1 KCTD20 TEX264 KHDRBS1 PIGC PIK3C2B MORF4L2 CC2D1B MYC NKAPD1 NUP210 TMEM33 GAR1 ANXA5 ICE2 GNB2 REEP5 NR2F6 PAAF1 TCP1 RAB7A ARPC1B SLC25A15 AUNIP PRELID3B ID4 HASPIN CRELD2 SRSF9 IBA57 VHL SHISA2 CGGBP1 TRMT112 ATP5PD PTPN14 ARIH2 KEAP1 PLP2 CHTF8 CRTAP SERF2 RPS5 RPL26 GGPS1 RAD23A TOR1AIP2 TWSG1 HTD2 TIMM23 SRSF2 SRSF1 ZNF768 NAA50 HNRNPF ANKLE2 CNIH4 MLLT1 SRRT CAV2 RAB1B PSMD11 NIPSNAP1 RCC1 GID4 KDSR MRPS33 TIMM17A CCND2 MZT2A NUDT1 SLBP GADD45GIP1 TIMM13 ALYREF ALDOA CLIC4 TUBB2B PPP2R2A DYNC1H1 RAB14 PHLDA3 PDIA3 SH3GL1 ALDH3A2 PAIP2 ARF3 POLR1C FJX1 ACBD5 ARL6IP4 TSC22D3 SNTB2 SON PRPF38A IER2 GUCD1 RPL30 CEP55 SEC11A CLPX STRN4 TRAPPC5 SWAP70 UCK2 RAD51C ADISSP RPL17 POLR1G HEBP2 ILRUN RNF145 QRICH1 PRKAA2 PDZD8 TUBB4B SYNCRIP RPL11 SENP3 MKLN1 SF3B3 SLC20A1 FBXW2 COPB1 RPL18 DPP8 IRF2BP1 TMEM126B SMARCE1 HIRA ABRACL RPL8 RNF40 NRAS STMN1 ZNF664 AUP1 COX5B CDC42SE1 ING1 SNX3 RAC1 OSBPL9 RPL15 ACTR3 RAD21 PARP8 TMEM222 OXLD1 PSAT1 MAPKAPK2 CD2AP CDK16 ZNF593 PSMA5 MED15 TFRC SETD3 RPF2 DEDD BTF3 VPS45 SIVA1 RNF152 WDR20 FMR1 CKS1B KAT6A MRPL34 TMEM65 RAB5A SSR1 PSAP ISOC1 ZNF703 AKT2 HSPA14 TNFRSF10B UBE2E1 GABARAP HNRNPK ARMH3 EIF4G2 CAMTA1 ILF2 NFIC ISG20L2 NPM3 SAP18 LSM1 DOHH ASNS CDCA4 DRG1 PIP5K1A ZFP30 ILKAP ACIN1 UQCC5 PFKP ENSA RPS10-NUDT3 UBE2A ATN1 DCAF13 CCT5 SLC35F1 ZBTB8A CDK1 CEP97 PRPF38B SRSF4 GPN1 HSDL1 GNA11 RBPJ AIMP1 MSL1 AURKAIP1 CSTF3 UBE2G2 NUMB PPP4R3B ATL2 CRTC2 API5 DIAPH1 MGST1 RUSC1 SDHC RAB5C SPINDOC IRGQ GRK3 SCD FCF1 EIF2AK1 FAM241A ABLIM1 IRAK1 UNC50 MCM4 ADPRS ADSS2 HNRNPU CCDC43 RAC3 PACC1 AKIRIN2 SMARCC1 DGKH ZNF106 LRRC42 TOMM34 FOXJ3 CCNY PHAX RAPGEF6 KPNA4 VIM TXNRD1 MSH6 PCGF6 NOAZFP NUP153 ATP5F1E CDT1 CDCA7 SLC30A5 FOXK1 AP2M1 NIPAL3 KLHL11 SNAP29 GLUL RAD23B THG1L NGRN SRP72 ASCC1 NUDT5 MED10 SPTSSA PRKAR1A BAP1 PPP2CA MBD3 PTMS EIF2S1 ZNF687 TRMT5 LAMTOR2 EDARADD MZT2B FAM168B METTL16 ARPC5L TKT DUSP1 ADAR MED28 EID1 HSPA4L ATF7IP UTP4 STOML2 TIMM8B COX6B1 RIF1 EIF5 GTPBP3 UBAC2 UBE3C EXOSC6 ARPIN-AP3S2 SSR3 CD2BP2 GGA2 EIF5A2 AASDHPPT FAM3C NOP2 DMKN NDUFS2 DNM1L MSH2 SASH1 CDCA5 R3HDM2 WTAP FAM32A SNAPC3 TMED3 TCOF1 ACAT2 RPRD2 EI24 DESI1 SNX27 NARS1 CIRBP PTPMT1 MRFAP1 MTF2 STK11 SMIM26 ZNF268 ELOB HOXB7 TXLNG CKB CPSF4 CDC42 ZNF770 ZBTB44 SZRD1 HIPK2 SMG5 UBE2M MAN2A2 GNAI3 FAM53C LSM7 NSUN2 UBE2D2 NOLC1 ZNF783 CNOT4 MRM2 ZNF160 ANKRD9 EIF4E STC2 RFC2 H2AX ZHX1 ALKBH2 NFIB DAP3 ZNF607 CIAO2B GTF3C4 PDIA4 INIP DDX42 RRM1 FTL ERCC6L2 RNF4 TXNL4A TERF2 FUBP1 PAICS ARCN1 MARVELD3 WASF1 TRAPPC3 ZNF414 PLEKHA1 FAM89A DCAKD ARID1A HNRNPA0 PDHB LRRC58 SLC71A1 FBXL3 CBX4 TLE3 CEBPG SEC63 SUGP2 CALM2 RAI1 RPS19BP1 PAFAH1B2 ARMC1 ZNF121 KNOP1 RPAIN MIS18A SNRPF HDAC1 RAB33B DDX21 RBMX ZWILCH RASSF1 UQCC2 KRAS GPKOW SBNO1 MRRF SUGT1 H3-3B SEPTIN2 ARHGAP12 ATAD1 OAZ1 DHX36 MTRFR ASB8 HES4 SNRPE RPS6 HECA RNF216 HSPA8 CALU TMEM259 GMCL1 STK40 FSAF1 PBK AIRIM SKA2 ZMPSTE24 ZWINT UBXN1 CALR SAT1 TRAM1 CTNNB1 ZFP82 MAPRE1 GPATCH4 RPL28 RBM42 TFAM H2AJ SNAP47 THOC3 STARD3NL ZMYND19 TMEM167A MKRN1 CDC34 KIAA0930 PUS1 KHSRP MCM3 DAZAP1 HNRNPUL1 RPS27L XPR1 KCTD13 TOR1B HNRNPD FMC1 NAGA G3BP2 PDCD4 SEPHS2 GORASP2 COA7 LIMA1 ELOC PIGM CD46 JARID2 SLC37A3 SF3A3 ZNF207 SGCE MTDH SDF2L1 HSP90AB1 TRUB2 ISOC2 FLAD1 YIPF2 MRPL4 SEPTIN3 ATG101 MTX1 KDM5C NAAA PRPF6 CTCF NCBP3 SRSF3 PHF5A MAGOH MPST CUX1 DSG2 MED4 GLOD4 PEBP1 POU2F1 NCAPD2 NDUFB2 HLTF SELENOS UPF3B NAA15 CCAR2 SERPINH1 ITM2C ANP32A HOXA9 TRPC4AP WDR76 PSMD2 BCOR UBE2Z PDIA6 PABPN1 EIF4G3 AP3S2 LTAP1 TRAPPC13 RNF149 SYDE2 LMNB2 BUD23 ALKBH5 ATP2A2 CUEDC2 MRPL36 PSMA4 SRP19 CTPS1 GCLM RRP1 NDRG1 TMED4 RPL22 ARHGDIA ANAPC11 NKIRAS2 SFXN3 DHX9 PCNP VEGFA ZNHIT6 XRCC6 KIAA1958 GPBP1 TMEM43 FLNA FAM89B WRAP73 STIP1 FUS NUDT2 SLC7A2 CCDC85B UBXN7 DDX18 SLC25A37 PSMA2 TSPYL1 UQCRH PLA2G12A MCM7

Column: 41467_2024_54000_MOESM5_ESM.xlsx-DRRs_across_entire_mRNAs-Supplemental_Table_S3_DHX36-induced_DRRs_within_DHX36-bound_mRNAs
Genes (2406): KLHL27 SSR1 CCT4 GCA TRAM1 GIT1 RUSC1 TIMM13 PSMA5 CSNK1D RNF40 RBSN SDC4 LAMTOR5 HDHD2 EXOSC4 DBNDD2 ETV3 ZNF367 B4GALT4 BSG SLC35E1 NFE2L1 FBXO38 RBM42 RSL24D1 NCOR2 HOXC4 NKX3-1 KHDRBS1 NDRG1 EIF4G3 TGS1 NSUN2 COQ10A LARP1 H1-4 ZBTB44 FAM199X FNBP1 PLCB3 LZIC DNAJC7 RPL17 SHCBP1 UPF3B UTP4 SMARCC1 ZKSCAN8 FLT1 TXNIP CD164 AMZ2 TXNL4A SNRPB RBM6 DLAT CBX4 AGGF1 MRTO4 GABARAPL2 LTBP1 DDX3X MAP3K21 TNPO1 PPP4C RPL28 RAB33B HNRNPA2B1 ACTR8 PPM1B CPSF7 H2BC21 TENT4B CDCA8 MAGEF1 MSANTD4 EGLN1 VPS26A TIPARP PIGC DDHD2 BMP7 CAMTA1 GPN1 CCNT1 PARL BYSL ZNF33A ARGLU1 PRPF38B SDHAF1 PRDM4 ZNF551 AK2 IRF2BP1 CDCA2 UBAP2L HOXC9 FOXK1 PSD3 POLR1G RNF149 OXLD1 PDHB SASH1 MARCKSL1 PYGO2 SRSF9 UBE2D2 ARPC5L ZNF875 PA2G4 MARCKS SNRNP27 GINS1 RLIM PHF23 FOXM1 GTF3C4 CCDC85B BLOC1S5 BCL2 PFAS WNT10B KXD1 BAG5 BCAS2 DCTD IPO8 TOMM20 SCRN1 SLC3A2 ELOA EHBP1 ANKHD1-EIF4EBP3 GTF2A1 ZNF146 AP2M1 KDSR CLK3 DDHD1 STAG2 MLEC ZKSCAN1 CDK16 GPBP1 ZNF155 BTBD1 ZMYND19 CDK9 EIF2S1 PEX11B KIF3C MFSD12 CALR UIMC1 EID1 PDXK C1orf35 MARVELD1 EEF1A1 MTRF1 TEAD4 CDC34 KIAA1958 APMAP NMT1 RPL23A SMAD5 ANKRD40 DCAF16 WAC RNF146 GPBP1L1 GTPBP4 TUBB4B CHD8 MFN2 DTX3L VWA8 CNOT6L MEGF9 PRKRIP1 PAGR1 TRIM32 SFRP1 ZBTB47 ATP5PF ANKLE2 MAD2L1 GATAD2A MEN1 TXLNG GTPBP2 NFIX S100A11 RPL5 FBXO28 TSPYL1 SLC25A15 KIF22 ZNF75A MRPL12 RPS24 MAT2A RHOV MTMR3 HAUS8 MTG2 ACSS1 FBXO30 GNAI2 EXOSC6 WDR26 TMEM67 NKX2-5 ARPC1B FAM168B INIP VBP1 SH3BGRL2 ZNF445 CRCP CCND2 ERICH1 C22orf39 PM20D2 PTPRJ L2HGDH ARF6 CFAP68 PARP9 WDR6 TNPO3 PRKD3 ISOC2 RRBP1 STIP1 RALBP1 SRPK2 CKS2 RPS2 SHROOM1 RAD51AP1 MYNN NME6 RPL11 IQCB1 HMGCS1 UBE2D3 CD46 LRRC58 MED13 ALKBH4 MIF4GD CACUL1 IVNS1ABP UBXN1 G3BP1 FDXR GABARAP RAPGEF2 ATN1 POLR3K DR1 TBC1D23 HSF2 TOMM6 SNX30 AP1G2 USP27X ABRACL EAF1 MORF4L2 PPAN RNF126 SMC1A FAM32A WBP4 LMNB2 SAMD5 PISD SERPINE2 MCM7 NCAPG2 EXOSC8 ALKBH5 PTGES3 UCHL5 TLCD5 CDKN2A DDX17 NOAZFP C19orf47 TMEM214 GGPS1 KPNA4 ANKS1A HRK SP9 NAT9 NKX2-4 SDHAF2 DUS3L TOR3A CCNJ GLA G3BP2 NDUFA8 ZFAND3 ANKIB1 SECISBP2L SMG7 CCM2 C19orf12 PPP1R9B DAP3 FEM1C SCD KIFBP PCGF6 ZNF543 CPSF4 LSM14B COQ4 PPM1L ARL6 ATG4D TAX1BP1 POU2F1 CCDC93 SEH1L VCP CNKSR3 CCDC43 BIRC6 TTI2 ZDHHC13 TOMM5 RASSF1 FOXC1 DYRK3 FAM204A ISOC1 HDAC3 RPE SIX1 VCPKMT MIOS TRA2A RSRC2 USB1 RPP25L DNTTIP2 CSNK1E RAB5C BBX RGMA DYNLL2 VTI1A SUCLG2 GADD45A RNF168 PPM1H NOL7 NKAPD1 RALY PRPF40A PSRC1 FLAD1 AOC3 C4orf46 HECA HSPD1 DDIT4 MARCHF6 CD2BP2 SDE2 ZNF609 AKAP1 RALA IFNAR1 KCNJ14 PLEKHA3 TRMT112 TMEM43 SH3BP4 GNA11 PTP4A2 D2HGDH ELOB RAB14 HMGB2 TCERG1 FAM53C NXF1 KEAP1 SPINT2 SNRNP48 SEPTIN2 SEC22C ZSCAN2 SOWAHC NEO1 KDM4A WASF1 VTI1B CLPTM1 FAM89B SNRNP70 TRMT61A KIAA1328 NFIB RBM47 NUMBL TMED4 GNA13 CMAS SERF2 ASNSD1 TPD52 POU4F1 SFXN3 TENT5C FEZ2 POLR2D SMARCA5 HDAC8 PURA PDP2 H2AC21 DESI1 PCTP HMGCR ZNF343 NCKAP1 AZIN1 CSTB NKD1 RTF1 TERF2 CLPX EMC8 SLC25A37 PTPN3 SRRM2 CDCA7 EID2 SEMA4C MDH2 OCIAD1 ENOPH1 SLC71A1 PEA15 STK11 ARRDC4 RPL36 SH3PXD2A NUBP2 CANT1 CCDC47 TMEM167B LRRC1 FBXO45 KLHL29 CCDC107 FOXO4 RHEB THG1L RNF4 CREBL2 SELENOS YY1 HIRA ARHGEF12 CBX6 BEX3 STX16 WRAP73 PAPOLA ZNF212 RAB7A ZRANB2 ERLIN2 DESI2 WIPI2 CALU FAM3C FBXL19 CAMSAP2 ACTR6 CEBPA SLC25A23 KCTD9 CADM1 CBX8 PMVK UBE2A SAMD4B SRRT PDLIM3 ADCY6 PSMD11 MRPS26 MTF1 TRMT5 YME1L1 ARV1 CHTOP TMUB1 USP1 RMND5A TUBA1B SZRD1 SLC48A1 CNTROB FJX1 CENPO PSME3 ZSCAN29 MORF4L1 TEDC2 OBI1 TBX3 COPB1 ATP1A1 UNC119B NME1-NME2 AGO1 CENPK GATAD1 RBMX KIF5B MPZL1 RNF6 KBTBD6 DDX47 DAPK3 NAXE PIN1 C18orf54 FBXO4 SETD3 KIF18B STARD7 PROSER2 RFC3 NSD1 KRI1 ABLIM1 PRKAA1 PRRC2B TMOD3 AKAP8L SELENOF VCAN GJA3 SLC35A4 SEC63 FOXJ2 MED29 TRA2B MRPS34 ELF1 PHF2 SET DBI DDX6 CERT1 HAX1 MAT2B ZNF652 FAM20B CLASRP PFKP NEMP1 SVBP SLC7A2 CTSA SKA3 DTL CYREN RAMAC MLLT10 ZDHHC18 MAN2A2 CRIM1 RBM15 NFATC3 PYCR1 TULP3 NTMT1 RNPEPL1 TMEM263 RBM3 DHCR24 DNPH1 ENSA NOSIP BTBD6 CEMIP2 ILRUN POMT1 GPATCH4 UQCC2 H4C5 SHMT2 IL12A H4C3 SRSF1 TAF7 R3HDM2 MARK4 XRCC3 PSEN1 EN2 SEC61G MTFMT PARP1 GNAI3 CDV3 ANKRD9 SNRPD3 TARS1 HIPK2 GAS1 ZNF140 ERF ITPKC SCAF1 USP24 TMEM109 WAPL PRKAA2 SMURF2 KLC1 TRIM11 UCK1 FAM89A STOML2 UHRF2 FUT8 TMBIM6 CDC25A DAP STEAP3 RC3H2 YKT6 SUGP2 PAN3 MTA2 PITPNB EPHA7 THUMPD3 RPS10-NUDT3 MSH6 THRA RANBP1 HAPSTR1 TARDBP CSTF2T ST20-MTHFS SMIM7 FYCO1 GIGYF1 EGLN3 RILPL1 SNRPF SUPT4H1 RANBP2 ANP32B VPS4A COA7 PAQR3 GATA6 PRELID2 RPAIN FEM1B WLS PSMA2 AEN CAPN7 MKLN1 KLC2 STRN4 COX14 FBXL3 HOXA9 MAP3K2 ATP6V1F CALM3 IFNAR2 PIP5K1A TOPBP1 MAZ MACIR SAP30L ADO SMC5 TMA16 OAZ1 UBP1 MIDN ARL5B IRS4 SLC25A36 NIPAL3 TRIM28 CTCF UHRF1 NFIC WDR33 TNPO2 UBB FBXW7 GRPEL2 RNF216 DIAPH1 NUDC PSMD2 CDC73 CCT7 FIS1 ABI1 PYURF ZNF74 ARPP19 GALNT11 NRAS HSBP1 PTPA AKT1S1 FLOT2 METTL13 AGPAT3 TIMM17A HIPK3 EEF2 TXNDC12 SLCO4A1 LARP4 RAN ZNF460 LDHB NRP1 CLPTM1L VCF1 GLUL RPL18 GSR CLTB NACC1 PAFAH1B1 RBBP7 ARHGAP22 TIMM10B ZNF136 KCTD10 PPIG GID4 PSMC3IP ZNF853 UCHL1 SAT1 RAD1 PUM2 ZNF561 RPA2 SIVA1 ARL6IP4 PSMD3 GTPBP1 SF1 FOXJ3 GLOD4 SNX7 INSM1 MACROH2A2 ZNF697 H3-3B PKM PSMG4 CREB1 MIS12 TTC19 RABEP1 IREB2 UBE2E1 DGUOK CBY1 DNAJC9 KLF9 PLP2 SPART HDAC2 HAUS3 ETS2 PCMTD1 ZNF248 COX6A1 MCM4 RC3H1 ELK4 COA6 AASDHPPT NUMB PSMA4 SFMBT2 HASPIN EMC1 UFL1 SLC26A2 POP7 RBM12 TMED9 DNAJB1 ZBTB40 CDKN1B SPIRE1 KPNB1 ADISSP EIF2AK1 KLF5 SYMPK WDR45B GABPB2 MBNL2 PDIA3 RPS11 CHMP4B ITGA6 METTL16 NPEPPS NUFIP2 LUC7L3 CSTF3 FSCN1 TM2D3 NUDT1 LRP3 HS2ST1 H2AZ1 ASPNAT TMED10 RBCK1 ARPC5 JUN UBL4A PHAX EIF4EBP1 WDCP BAZ1B RAP2B ADARB1 NOP56 LIMA1 PNMA2 TIMM44 DCAF7 SLC1A5 CHAMP1 PARP8 DNM3 WDR76 SPEN LINGO1 MCM8 BCL2L11 SDC2 RNF14 HCFC1R1 FUCA1 ING4 MRM2 DPP8 HS6ST1 SOS1 HNRNPF YPEL2 THRAP3 ALKBH2 PTGFRN EHD4 GRHPR PRR12 TLCD3A MORC3 INAFM2 PABIR2 AHRR SUPT5H TPI1 GTPBP3 PCSK6 GET3 B4GALT5 ZNF268 HINT3 TGIF2 TMED3 YAP1 SMIM13 DNAJA1 DYNLL1 PLAGL2 BTG1 NCBP2 PINK1 NUCKS1 MED21 ATAD1 PRPF19 ZBTB5 KSR1 CBX5 PITX1 CDCA5 PTRH2 QRICH1 BAG1 SLC35F5 TSLIG2 DOHH TMED2 NUP210 ENAH POMP MEX3A MKI67 AAGAB DPF2 CLINT1 ANAPC7 GNB2 SAMD8 CIAO2B VAV1 KDM5A ADPRS RPL30 SAP18 LSMEM1 PFDN2 RAD21 RALB TMEM60 EIF4G2 RLF ZFP82 ARIH2 MTR POLN PTPN1 ZNF480 ITPRID2 TMEM121 INTS10 PABPC4 SLC2A12 SORBS3 RPRD1A ATXN1L PDK4 TMEM259 BUB3 TRIM4 CEP55 ATPAF1 BAG3 STX7 CDKN2AIP SRPK1 NASP CDR2L CMTM4 MRPS33 HEG1 POLR1C ANAPC16 TFCP2L1 PIK3CB SLC20A1 ARRB1 BIRC5 SF3A1 ZC3H8 NCLN UBR5 KCTD12 ETAA1 TTC9 BLTP3A CXXC1 SHISA2 FAM184A S100PBP RRS1 TAF4B ERCC6L2 RAB40B HNRNPH2 SLC30A5 RPL35A MGST1 POLR1D SREK1 HMGB3 MTARC1 LYSMD3 DHX38 RAB21 VIM PEX26 PIK3C2B GRK3 MYCBP2 GDNF USP5 PAIP2B CIB1 KATNB1 FCF1 BOD1 SMIM12 YRDC SNX11 H2AZ2 RAD23B MRPS2 ADSS2 ATG5 NR2F6 E2F3 RANBP9 C17orf67 ARHGAP5 NXPE3 TOR1A SF3B3 CSDE1 ZEB2 ZNF48 AEBP2 KHSRP ASCC1 CYP39A1 BHLHE41 EIF5 UTP15 ZNF106 DDX23 SCARB2 RAB11A TMEM186 FDPS PDZD8 TIMP3 UBE2S HDDC2 CDC37L1 TXNRD1 LAMTOR4 MANBAL HILPDA ATP5F1E AUNIP RBM7 CNBP ZBTB37 TOB2 PDE7A LRRC8E GPR157 SOD2 EIF4G1 TMEM123 SLC38A1 YTHDF3 ATP5MC3 TMEM33 SRSF2 HNRNPAB ZNF507 TRAF3 RAB18 AFF4 JAG2 GAR1 MADD HCFC1 CHTF8 PKN3 FXR1 BUD23 ADAMTS1 NDFIP2 ELOC ZNF382 EIF4E MTFR1L CAP1 TWNK PRKAR1A RMI2 COX11 ATF4 BRI3BP NIN CYB5R4 PSAP TRAPPC13 ICE2 MRFAP1 ZNF350 ATXN7L3B RAP2A ERP44 CUEDC2 PHLDA3 PCGF3 ID4 ANKRD54 NARS1 NFAT5 SLC39A1 MRPL38 UCK2 CD2AP MON1A SMIM26 CHMP7 ZNF503 ABHD8 CYSTM1 KLHL15 SERP1 TBL1X TIMM23 RPIA MAK16 NAA15 SEPTIN7 LMNB1 RAD54L2 SNRPA MRPS21 EPHA3 NELFB SFXN4 YARS1 ZC3H4 OGA BCL2L2 TWSG1 TAOK1 MITF PGRMC2 EML4 SNRPB2 SLC22A23 XPO1 SRSF8 ZNF76 EFNB2 RPL13A SUGT1 CHML JAGN1 PTP4A1 RAPGEF6 CCNA2 SOX12 NUCLEOLIN ZNF764 AMER1 TMEM65 EDC3 VHL PAWR ENC1 SESN3 GFPT1 RPF1 PALD1 SMARCE1 RANGAP1 GPHRA SERINC5 GLO1 ZNF607 MID1IP1 KIAA0930 TRNP1 KAT6A AIRIM RBM38 MRRF RPL8 NKIRAS2 ERRFI1 RAB5IF GGA3 SEPHS2 ASL SNRPD2 BRAF AP3S2 OSBPL8 GPN3 IARS1 WDR82 PKP4 DYNC1H1 ZFP91 SLC35F1 SIGMAR1 MBD3 DHX15 CAB39 RFC2 PATL1 GBA2 SAR1A SREBF2 LMBR1L MYH9 LAMTOR2 SETDB1 ZBTB10 NCOA5 ECSIT CCNG2 DEDD HIPK1 FMC1 MRPL15 GAS2L3 MED4 POLD3 ZBTB42 SLCO5A1 CDC42SE2 AFAP1L1 ACTR3 CCNI RAB35 MYC UBE3C DHX9 KIAA0232 CEBPG ANP32E SH3GLB1 AHCYL1 RAI14 SFPQ CHAF1A SHC1 RPL35 TASOR NAA50 UGP2 UQCC5 ELAVL2 CCAR2 RBPJ ZNF576 SNF8 CEP97 RPS5 TRPC4AP HNRNPM RRP1B TSLIG3B ARIH1 PABPN1 CKS1B KNOP1 TNFAIP8 PELP1 SHB BTBD2 YWHAQ TCF3 PIM1 BBC3 CD55 HDAC1 TFRC ZNF282 RORA MAP4 CDC7 ATF7 FBXO5 SNAPC3 RIOX2 ZNF770 SOBP CYFIP2 MAPK8 UNC50 RAC3 FOXD1 IL4I1 SCAMP1 EXOSC2 HNRNPUL2 STARD4 ZC3H10 BASP1 MZT2B MBIP MOB1A AMMECR1L ZNF462 MXD4 FUBP3 DSG2 IER5 SRP68 UBE2Z DERPC ADNP2 NDUFB7 CCNY ITPRIPL2 PPP2R2C COX5A TMA7 NIBAN2 SFSWAP QSOX1 HOOK3 TAF8 CCT8 ZSWIM9 ATP6V0E1 HOXD13 NOLC1 FAM91A1 PAG1 KLF10 FAM8A1 CERS2 KDM5C PAICS SNAP47 ZNF687 FSAF1 DDX42 PPP4R3B BRIX1 IBA57 AMOTL1 SLC4A7 AGO4 RTL6 SGSM3 REEP5 ARF3 NUDT5 ILF3 TLE5 NDUFS6 HUWE1 ZDHHC7 NCAPG PAAF1 ARMC1 GNAZ IER3IP1 HNRNPH3 ARL3 GART SHOC2 HDGFL3 GMNN RAD23A ZNF8 SHLD3 VGLL4 UHMK1 SEC31A SH3GLB2 BNIP2 BNC2 HEXIM1 UNK RAPGEF1 CDK12 NME1 DCLRE1B TMEM167A SDF2L1 ZNF227 GFOD2 FAM107B ING5 PPP2CB ATP2A2 UBQLN4 RRP9 KTI12 TEAD1 SACS ZNF566 ELAVL1 TTC39C MSH2 MARVELD3 PSMD12 GDF1 RBX1 SSR3 SLBP BCL2L12 PIK3R1 AKIRIN2 BTG2 CCT5 LMTK2 SFXN1 LRRC59 PELI2 THEM6 PSAT1 LATS1 ZNF664 PAF1 KCNK1 NIPSNAP2 PPP2CA ZFYVE1 RETREG3 CREM KCTD3 MTHFD1 AKT2 CRKL POGLUT1 RO60 QSER1 NRARP BICD2 NID1 HOXB7 ITM2C CCNG1 ADSL KDM3B PTPN12 RNF167 SOCS4 PPP1CC TIGAR EZR DAZAP1 MCM3 FIGNL1 GPKOW N4BP3 BCORL1 CDCA4 KLF16 MAN1A2 UQCRFS1 TRIR IRF2BP2 SMAP2 FAAP24 SDHC INSIG1 EIF3F ALDH3A2 RPL27 SCML1 ZNF558 CMPK1 ERI2 GSK3A B4GAT1 MTHFD2 PDCD2L UBE2M C14orf132 DHX33 TMPO PMAIP1 POFUT1 RBM12B C19orf73 DUSP1 TTF1 ALDH1B1 HSPA8 CTDSPL2 SPRING1 LNPEP NPM3 EI24 PPIL1 TTLL12 RNF166 C5orf22 CLN6 PLEKHA1 UBTF OSBPL9 GTPBP10 SRCAP ZNF160 HSPA14 RPS6 ZBTB18 IRS2 DGKH WDR4 MCL1 TSR3 USP14 PIM3 NEK7 SMCO4 DHX36 CCDC28B STC2 RAD51C CERS1 GRK2 NAAA USP21 DEK CBX1 MED10 TRAPPC3 RBBP4 XYLT2 ASPH SWAP70 GTF2E2 FMR1 POLR3H ATG14 ANP32A RNF145 FEN1 ILKAP SIX4 ERH TIPRL CCN1 CNOT9 BPNT2 HNRNPA1 MED26 BPTF PBK GPR27 OPN3 KRAS MED13L TOP2A RWDD2A HSPA9 NSD2 LRP11 CEP44 KDELR2 UXS1 H2AJ SRF SYDE2 ATP5PD NDUFAF2 SLAIN2 SMARCD2 ZNF428 CHCHD2 TGFBR1 ATAD3A SRP19 CDC42 RXRA SSRP1 POGK SNX9 SKI EDARADD SRD5A3 BACE1 TATDN2 RPL13 TRIM8 ZBTB8A MRPL27 RNF38 SLC25A3 UBAC2 CSNK1G3 PTMA ZCCHC24 ZWILCH PGP CPOX EIF3J PCBP2 TKT ZNF205 PPM1K CRTC2 HNRNPD TSR1 PNMA1 MBNL3 TRIM25 TMEM126B RCC1 CNOT6 PRKCA SERINC1 NIPSNAP1 DDX18 TFDP1 DDX21 ZBTB7A MED28 TELO2 TOP6BL CDC42BPA POU3F3 SLC67A2 SPCS2 H2BC13 IGF1R AKAP8 TRIM65 RPS8 ZNF703 SLIT2 IRS1 KIAA1191 ZNHIT6 POLG EIF3G UBE2J2 SH3GL1 METTL6 ING3 NR2C2AP SUPT16H CFL2 FBXW2 PSMC5 RIC8A SMIM15 LHFPL2 P4HB PYCR2 URI1 RAB3GAP1 LUC7L2 SRP72 MAML3 STMN1 NABP2 STIMATE PSMD14 CC2D1B SRSF3 NCK2 PERP BRD4 DRG1 DDX50 RNF115 VKORC1L1 SAE1 RIOK1 VCPIP1 TIMM29 WTAP RPS19BP1 CALM2 TMEM177 FOXO3B POFUT4 ARL8A TCP1 NADSYN1 TSC22D1 ANKRD28 C9orf40 CUX1 HTD2 PLCG1 MKRN1 PJA1 TOR1B RNF13 SEC61A1 TAF11 NR1D2 TENM3 MPST ZNF274 CRTAP FKBP4 RPS29 TFAM SOX2 IMP4 AUP1 PSMD8 GDI1 SENP2 PNKD POU3F2 MSI2 NUP62 TPTEP2-CSNK1E S100A13 API5 TASOR2 SETX MTF2 GRB2 MRPL55 IPMK DNMBP SMAD3 PACC1 LTO1 PPM1A PIGM RRM1 SON GMCL1 YJU2B SRSF10 FLNA CELF1 SNAPIN PPP1CA DVL1 AMD1 ATG101 MEPCE PPP2R2A UBE2V2 CENPB H2AC11 CDK5RAP2 ZNF850 KDM2B UBXN7 BAP1 NOP2 USP46 DUSP7 TAF13 MCRIP2 ZNF711 OTUD5 GUCD1 PSMB6 USP37 DLX1 PUS1 AFTPH PAFAH1B2 SRSF4 NSD3 CKB TRMT2A USP48 RIMOC1 GTF2A2 CRELD2 SLK TES KMT5C ATF7IP COPS2 CMC2 ADAR FARSA PARM1 RPRD1B INO80E MAP7D1 RRAGC PDCD4 PHF5A MYEF2 EXOC4 PAXIP1 CHEK2 SPINDOC MIMS1 ZCCHC3 ANAPC11 NUDT2 ARPC2 RNF169 RAC1 TRIAP1 ADAM17 MDFIC KLHL5 ZNF783 SF3A3 JPT2 PPP3R1 RIF1 RBM18 NUP43 GTSE1 ANKRD11 THOC3 VPS45 TAF1D TRIP11 PPP1R21 ARK2N SNU13 UBE2G2 PIAS1 RTF2 LSM7 SERINC3 SMS EIF3B TSC22D3 PRMT1 UBALD2 TBK1 POM121 TRAPPC5 ZNF24 HNRNPUL1 LMO4 STARD3NL HDGF GAREM2 SBNO1 LRRC42 WASF3 CDC42SE1 DNAJA2 MAP2K6 NUDT3 OTUD7B NUP153 MCM2 RNF19A MRPL14 ZNF787 SYNCRIP ENTPD7 PIP4K2A NAGA NCAPD2 ZFP36L2 HOXB9 TOB1 CTNNB1 DDA1 CCND1 GCLM PYGO1 PLPP3 TSLIG3A SMG5 CDC123 COPB2 FASN TSPAN17 VAPB CTTNBP2NL GOLPH3L RRAGA TDRP UFC1 KHDC4 CRACD ZNF773 HOXC13 UBFD1 STK40 GDE1 SRSF6 H2AX TUBB2B BKGD PHLDA1 GIGYF2 MAP3K5 DPM2 PTPN14 MEGF8 POMGNT1 PITX2 ASB8 SACK1G CAND2 CUL9 TMEM203 SUPT6H CTXN1 PTPMT1 VEZF1 EIF5A2 SEC11A MTDH BCL7A NONO H6PD LTAP1 PMP22 RRP1 AHSA1 EIF2S3 EIF1AD TOMM34 RACK1 G2E3 PTTG1IP ERMP1 NCBP3 DYRK1A CENPX SOX4 SPAG9 ZNF891 DPYSL2 POLR3D PARPBP H1-0 CALM1 EZH1 POMGNT2 MEX3B SSH1 ARHGEF18 SEM1 NPTX1 TMEM242 MGA CCDC28A FUBP1 WWC1 CORO1C NDUFS2 PKD2 C2orf72 CBX7 COPS6 RND3 WDR20 PTPN11 CDK4 PDIA6 PRPF18 MRPS30 SLU7 RNF220 LIN28B RAB1A BCCIP AUTS2 OTULIN MAP2K1 FGFR1OP2 ARID4A ACAT2 VEGFA PJA2 CDK1 EIF4B ATL2 PLEKHF1 LCP1 CCDC137 DCAKD H3C2 PPP1R14B SNAP29 NT5DC2 HARS1 GSE1 BRK1 MRPL51 HNRNPK FZD6 RPL26 SKP1 GCC1 SNX3 TRIM56 RAB4A ZNF518A FEM1A UBQLN1 GPR107 RNF170 PDIA4 CDT1 UPF2 MBD1 WWC2 MIS18A DNMT3A GTF2H3 MTRFR OSBP SH2B1 NAA20 P2RY11 PITHD1 GGA2 RPS6KB1 ATP2B1 RRM2B NFIA MAGOH ZFP30 TEX264 CCT6A NHLRC2 CPNE1 ANXA5 HMGXB4 RTN4 ETNK1 PICALM SERPINH1 SNIP1 ZBTB35 RAB1B DCAF13 HSPA4L NKX6-1 ZBTB16 SETD7 SSU72 CANX OTUD4 KHNYN SLC25A30 UQCC3 FAM241B RSF1 SLC7A1 MTX1 DMKN DERL2 CSK RNPS1 CIRBP MTCH1 LAMTOR1 JTB H3C6 MED15 INSIG2 BCDIN3D DHCR7 EIF3I UGDH FKBP5 FTL CHD2 FAM222B SRSF11 ZDHHC17 IRGQ USP7 RBAK LRP1 UTP3 PRELID3B TNFRSF10B TOX3 ZNF829 MYO6 RPP14 ASCC2 NGRN BLZF1 ZHX1 HDIP1 PPTC7 ZBED4 ARID3A TMCC1 WNK1 RCOR1 KCTD5 PPIF SGCE NR3C2 DFFA GJB2 TLE3 JARID2 NDUFB2 STT3A NAA35 ATF3 EWSR1 YTHDF2 TSPAN3 JUND EIF4H RPL15 ERI3 MAPK1IP1L PPCS RPRD2 AIP VDAC2 ARCN1 GNB1 CAMLG UBE2K SLC9A6 XPR1 LRRC47 CWC27 RPF2 PURB ZBTB6 MAPRE1 CCDC97 NUP50 YIPF2 CIAO1 GTF2IRD1 ARHGEF11 PPP4R3A PAIP2 VPS37B ARHGAP12 ACVR2B ZDHHC16 PLA2G12A IDI1 MESD QKI RPS27L MSL2 FOXG1 FBRSL1 MATR3 SPECC1L CEPT1 TMEM97 RIOX1 PEBP1 PGAM5 SLC16A6 YY2 RNF130 NFATC2IP LONRF2 PHB2 MXD1 MYPOP ZWINT UBE2Q1 SAV1 WIPF1 ZNF749 CBX2 ILF2 PRPF38A ENO2 CCT3 KCTD20 USP22 ATP6V1C1 MAP2K7 CSNK2A1 GTF3C6 BCOR EIF3A GOLGA3 STRN EGLN2 CCNE1 CCDC136 NHS TMEM178B TCOF1 DICER1 ELL2 AVL9 DNM1L PCNP NUP98 RABEPK CNIH4 ACBD5 TRIM9 AURKAIP1 TOPORS SENP6 C1orf115 CSNK1G2 UBE2I TAOK2 MSL1 HINFP BRCC3 POLL MRPL36 TBL1XR1 SLC25A25 TWF2 TIMMDC1 ZNF710 CBLL1 PRKAR2A AKAP12 IRAK1 HMCES CTNNA1 CEP250 ZNF768 DCP2 IER2 ZNF121 PPP2R5D PRPF6 PHF13 ARPIN-AP3S2 ACVR1B SP1 GJC1 MZT2A H4C8 ZRSR2 CYB5B H4C11 HOXA11 PVR GLI1 SMC4 DYNC1LI2 RAB5A SNRPE TOMM70 ITPR2 LANCL1 PHGDH SETD6 NOTCH2 SAFB WDR11 MTPN ZNF414 SENP3 ZNF217 H2AC6 TMEM250 NSMF OSBPL2 FBRS SRP9 MLLT1 YDJC FBXL14 TULP4 JAKMIP2 NIPBL RRM2 TRIP13 HEBP2 FAM120A BEND4 TSHZ1 MARCHF9 SORD CLIC4 PUM1 DCAF1 TPX2 ISG20L2 DGKE THUMPD2 ENO1 WDR89 PPP1R37 ZNF629 PABIR1 DCAF8 METRN SNTB2 BLOC1S2 SNX27 U2AF2 FAM177A1 EIF5B SLC25A28 HSDL1 SMARCC2 ARF1 ZMPSTE24 E2F4 TM9SF3 MAPKAPK2 CITED2 SLC37A3 TBC1D10B ZNF207 CGGBP1 HLTF HSPA4 ETF1 NBR1 SEPTIN3 KCTD15 TLNRD1 OXSR1 CFAP97 ACIN1 KLHL11 ENPP4 CTPS1 RPRM RAB8B PRMT6 NUB1 PRRC2C RECQL4 SERBP1 SNW1 TMEM222 CACYBP BAZ1A ECHDC1 CCDC85C SPTSSA FUS ZNF639 ALDOA EXO1 ARHGDIA IGF2BP1 GATD1 WDR55 UBE3A XRCC6 TBX18 RGS16 QDPR HSP90AB1 XPO7 ASCC3 MRPL22 PDCD11 HNRNPDL ZNF326 HNRNPU IFI35 ASNS HES4 RNF152 MARS1 DDI2 SPG7 EMC4 FRAT2 NME3 NHSL1 ADPGK ALYREF MVD ATF5 IFT27 ZNF143 ZBTB21 HNRNPA0 EED FAM168A MRPL34 GORASP2 CAV2 SSX2IP UQCRQ HIVEP2 FIP1L1 PPM1F RIMKLB NUDT21 B4GALT2 JPH1 FOXO3 SPR MRPL4 EDC4 E2F1 FAM76B AIMP1
